Source: Rummagene, which extracts columns of genes from supplementary tables. Genes are given as human symbols even where the study used another organism, and not in the table's order.

Genes (18): BBS5, BBS7, ALMS1, BBS2, IFT80, ARL13B, BBS1, CC2D2A, ARL6, B9D1, ATXN10, BBS4, IFT43, EVC2, EVC, B9D2, GLI3, IFT122
Column: 439_2014_1508_MOESM1_ESM.docx-1-AHI1
Caption: Supplementary material 1 (DOCX 39 kb)

Genes (17): NEK1, TCTN2, KIF7, TMEM138, NPHP4, PIK3C2A, OFD1, RPGRIP1L, TCTN1, INVS, TTC21B, TMEM216, MKKS, TMEM67, TCTN3, TTC8, SDCCAG8
Column: 439_2014_1508_MOESM1_ESM.docx-1-INPP5E
Caption: Supplementary material 1 (DOCX 39 kb)

Paper: PMC4282684
